Paper: PMC7058834
Gene lists read by software from the paper's tables and supplementary files (Rummagene). Names were converted to human gene symbols, whatever the organism studied; row order is not kept.

Column: main.nxml--Nearest_Gene_s
Caption: 18 CpG-FEV1 effect estimates that survived multiple-testing correction (Bonferroni p < 1.2 × 10−4) (**Table 1**)  Results of Two-Sample MR Analysis of the Effects on Lung Function (FEV1) of DNA Methylation at Smoking-Related CpG SitesEML3/AHNAKTCP11LIME1/ZGPATPGAP3RELTITGALMFSD2BC12orf65ZNF362KLHDC8BPRSS23MAPKBP1SETD1BGNA12GAL3ST3KCNAB3
Genes (14): GNA12, PGAP3, RELT, MAPKBP1, TCP11, PRSS23, MTRFR, ITGAL, KCNAB3, KLHDC8B, SETD1B, ZNF362, GAL3ST3, MFSD2B

Column: mmc2.xlsx-Table_S2-Unnamed_15
Caption: identified in a large epigenome-wide association study (EWAS) meta-analysis conducted by the CHARGE Consortium (**Table S1**)  Document S2. Tables S1–S21
Genes (273): WT1, NPPA, PLXND1, PRX, TEX19, GFI1, ACSM3, PARD3, KCNAB3, RHD, ALAS1, ABTB3, RNF44, KCNJ11, TMPRSS6, ECI1, ADH1C, MCF2L, MED15, TLE3, PGAP3, CRYGN, SFI1, LRRC47, RASA3, CSNK1G2, XKR9, RAP1GAP2, SLC24A3, PDZD2, TTC22, DNTT, LMF1, ZC3H12A, MAPK13, KLHDC8B, SLC39A1, PLAT, PPP1R9B, TRAF3, PRR15, KLHDC7B, MRM2, RHBDD2, ROM1, ADD3, ADAP1, FBXL18, PRDM16, CHRNA5, RPTOR, HAP1, TP53I13, GIT1, TBC1D2B, MAN1C1, RPS6KA4, VMP1, RALB, TLCD1, RAD52, SLC20A1, MYO1C, CHRM2, TP73, KLF13, ZFPM1, SHFL, MTURN, NDUFS5, PRR29, TBCB, JAML, ZNF19, SELENOT, SPECC1, ITGA2B, ARHGEF26, PLD2, ATP8A2, PCIF1, SORCS2, NFKBIE, C1RL, CACNA1D, PIK3IP1, CHCHD4, TPK1, TXNRD1, AKAP8L, TTLL1, CACNB2, COLEC11, MTRFR, SEMA4B, CAVIN1, TCP11, ADAMTS14, EDARADD, NCF4, LIME1, MFSD2B, RCAN3, PFKFB3, BACC1, CLUL1, SLC9B2, UBE2D3, GRK5, WBP1L, RNF145, ZNF385D, PCCA, BST2, TACC1, IL4R, NR2F6, MYO1G, ITGAL, SNED1, PYROXD2, ANPEP, SETD1B, SOX18, UBASH3A, FLNB, GALK1, ECE1, NFKBIA, DTHD1, EZR, STARD3, IMP3, ZC3H12D, GMDS, PARP1, IL32, SLC1A4, SORL1, SMAD3, PCBP1, NRROS, ANKRD44, ELK3, RYBP, PRDM10, DTNB, USP22, SMIM3, SGIP1, TCEA2, AGO2, COL22A1, PRDM15, PCGF3, CHLSN, INCA1, UBE2C, IL2RB, TAF1B, HOXA4, CPAMD8, SQSTM1, NME3, HIVEP3, ZNF20, GNA12, CDKN1A, CCDC88B, PCDH9, CCDC127, HS6ST1, GGA2, AHRR, ALPP, TPM4, RHOG, SUMF2, PLEKHO2, HOXB3, FCRLB, MAN1A1, KAT6A, KLHDC4, HS3ST3B1, RALA, DUSP4, ASNS, PPARGC1B, ARSJ, CDK6, GAL3ST3, TPM3, RASSF5, KRT8, TMEM51, PITPNM2, PTGDR, ADORA2B, SH2D7, EPB41L3, BCL11A, SH2D3C, PPP1R15A, KIF3C, SYNJ2, KCNA3, CBX7, STK24, LPCAT1, TEKTL1, LYN, ADM5, ANGPT2, PXDN, TNIK, SCD, ACOT2, BTBD19, RHBDL3, PRSS23, IRF5, SLC11A2, FBXL16, RELT, MAPKBP1, ST7, LINGO3, SAFB, TPM1, GP5, GALNT2, XYLT1, TBCD, CLDN10, PIP5K1C, GALNT5, TOLLIP, KDM2B, TANC1, SLC38A10, CARS2, PELI2, BIN1, FBRSL1, LSM7, ITPKC, KLF11, MAD1L1, BRCA2, SNX15, C1orf174, DDHD1, THBS1, CACNA1C, PRF1, ARID5B, KRTAP5-8, ITM2C, FAM131A, ARMC7, FUT6, GPER1, B3GALNT1, REST, LRRC32, DOK4, GNG12, ARL4C, SERINC5, KMT2A, ZNF362, ZMIZ1

Column: mmc2.xlsx-Table_S21-Unnamed_1
Caption: identified in a large epigenome-wide association study (EWAS) meta-analysis conducted by the CHARGE Consortium (**Table S1**)  Document S2. Tables S1–S21
Genes (9): KCNAB3, STARD9, LTBP3, SETD1B, AHNAK, ZGPAT, UBXN2A, NUDT5, PGAP3
